Paper: PMC13640950
Source: Rummagene, which extracts columns of genes from supplementary tables. Genes are given as human symbols even where the study used another organism, and not in the table's order.

Column: Table1.docx-3-1nM_MEL_Decidual_Macrophages_Provider
Genes (20): CASD1 CD180 CD300LB CDR2 DTX2 FAM13A GJB2 GPAM GRAMD1A IDO1 LIMK2 MYO1G NCF1 PALD1 SLC2A6 SOD2 ST3GAL2 TGFBR1 VKORC1L1 WDR12

Column: Table1.docx-4-1000nM_MEL_Decidual_Macrophages_Provider
Genes (19): CASD1 CD180 CD300LB CDR2 FAM13A GJB2 GRAMD1A IDO1 LIMK2 MYO1G NCF1 PALD1 SCCPDH SLC2A6 SOD2 ST3GAL2 TGFBR1 VKORC1L1 WDR12

Column: Table1.docx-5-1000nM_MEL_VS_1nM_MEL_Decidual_Macrophages_Provider
Genes (8): ATP2A1 COL2A1 DERPC EEF1A2 LPAR2 MXD3 TBC1D3I TRNAU1AP

Column: Table1.docx-6-1nM_MEL_Trophoblast_Cells_Provider
Genes (8): CDC14C ELL3 ELOVL3 LETM2 PDGFRL SEMA3A TLR3 TPCN1

Column: Table1.docx-7-1000nM_MEL_Trophoblast_Cells_Provider
Genes (14): ARVCF ELL3 ELOVL3 FABP3 FIBIN GXYLT2 LCNL1 LIPH PDGFRL RITA1 SEMA3A SPAG1 SURF4 TLR3
